Paper: PMC3934413
Source: Rummagene, which extracts columns of genes from supplementary tables. Genes are given as human symbols even where the study used another organism, and not in the table's order.

Column: v1.xml-Table_I-HDAC
Genes (18): HDAC5, SIRT5, HDAC9, HDAC10, SIRT3, HDAC7, HDAC2, HDAC6, SIRT4, HDAC4, SIRT7, HDAC3, SIRT6, SIRT2, HDAC11, SIRT1, HDAC1, HDAC8
